Paper: PMC5626701
Gene lists read by software from the paper's tables and supplementary files (Rummagene). Names were converted to human gene symbols, whatever the organism studied; row order is not kept.

Column: 41467_2017_523_MOESM5_ESM.xls-Sheet1-Unnamed_2
Caption: signaling, phagosomes, MAPK signaling, cytosolic DNA-sensing, Toll-like receptor signaling, endocytosis and allograft rejection (Fig. **4**)  Supplementary Data 4
Genes (103): ACSS2, ACYP1, ADSS1, AGPAT4, AKR1A1, ALDH2, ALDH3B1, ALDH7A1, ALDOA, ALDOC, ALG13, ALG6, ALOX5, B4GALT1, B4GALT3, C1GALT1C1, CHIT1, CHST2, CRLS1, CYP2J2, DAD1, DDO, DGKA, DGKD, DGKG, DPM3, ENO1, ENO2, ENPP1, GALNT1, GALNT10, GALNT12, GALNT2, GALNT3, GALNT4, GALNT7, GANAB, GBA3, GBE1, GCNT1, GFPT1, GFPT2, GGT7, GK, GLA, GLS, GLUD1, GLUD2, GLUL, GPD1L, GPD2, GPI, GPX3, GYS1, HEXA, HK2, IL4I1, LCLAT1, LCMT2, LDHA, LIPG, LPCAT1, LPCAT3, LPGAT1, LTA4H, LYPLA2, MAN1A1, MAN1A2, MAN1C1, MAN2A2, MAT2A, MBOAT2, MBOAT7, ME1, METTL2B, MGAT2, MGAT4A, MGLL, NPL, PCK2, PCYT1A, PFKFB2, PFKFB4, PFKM, PGM1, PGM2L1, PGS1, PLA2G15, PLD1, PLPP1, PTGDS, PTGES, PTGS2, SCLY, SEPHS1, ST3GAL1, ST3GAL2, ST3GAL3, ST3GAL5, ST6GAL1, ST8SIA5, TPI1, UXS1

Column: 41467_2017_523_MOESM3_ESM.xls-genes_in_each_pathway-Unnamed_2
Caption: cytosolic DNA-sensing, Toll-like receptor signaling, endocytosis and allograft rejection (Fig. 4a and Supplementary Data **2**)  Supplementary Data 2
Genes (89): ACKR3, ACSL6, AGMAT, AGPAT4, AIM2, AK1, ALDOC, ARG2, ATP6V0D2, BDNF, CACNA1E, CACNA2D3, CACNB4, CASP1, CAV1, CCL19, CCL22, CCL3L1, CCL4L1, CCL5, CCR7, CD36, CD40, CES1, CISH, CRLF2, CSF2, CTSB, CXCL10, CXCL11, CXCL13, CXCL14, CXCL5, CXCR2, CXCR4, DCT, DNM3, DUSP1, DUSP2, ENTPD1, FCAR, FCGR2A, FLT1, FOS, HLA-DPA1, HLA-DPB1, HLA-DQA1, HLA-DRA, IDO1, IDO2, IL12B, IL15, IL1A, IL1R2, IL23A, IL33, IL6, INHBA, ITGB3, KYNU, LIF, LPCAT1, MDM2, MET, MGAT4A, NCF1, NCF2, NR4A1, NT5E, PDE4A, PDE4B, PDE4D, PNPT1, POLR1B, RIGI, SAT1, SCLY, SDS, SOCS3, SPRY1, ST3GAL2, STAT4, TNFRSF1B, TNFRSF9, TNFSF10, TNFSF11, TNFSF13B, TNFSF15, VEGFA

Column: 41467_2017_523_MOESM2_ESM.xls-table_1-Unnamed_1
Caption: To further evaluate the effect of the caspase-**1**  Supplementary Data 1
Genes (402): ABCA3, ABCB1, ABL2, ACKR3, ACP3, ACSL6, ADAMDEC1, ADGRE2, ADGRE3, ADM, ADORA1, AGMAT, AGPAT4, AICDA, AIM2, AK1, ALDOC, ALPK2, ANKRD37, ANO3, ANXA5, AP5B1, AQP9, ARG2, ARHGEF3, ARMC8, ARRDC3, ARX, ASRGL1, ATP6V0D2, ATP8A1, ATP8B1, AVPI1, BAALC, BAMBI, BCAR3, BCCIP, BCL11A, BCL6, BDNF, BEND5, BHLHE40, BIRC3, BMP6, C1QTNF7, CACNA1E, CACNA2D3, CACNB4, CADPS, CASP1, CASP5, CAV1, CCDC30, CCDC85A, CCDC9B, CCL19, CCL22, CCL3L1, CCL4L1, CCL5, CCN2, CCNE2, CCNG2, CCR7, CD36, CD40, CD83, CDC25A, CELA1, CENPU, CEP135, CES1, CFH, CFLAR, CHN1, CHST2, CISH, CLEC2B, CLEC2D, CLEC4E, CLEC5A, CNKSR3, COL22A1, COL4A1, CPAMD8, CPM, CPXM1, CREM, CRLF2, CSF2, CSRNP1, CTSB, CTTN, CXCL10, CXCL11, CXCL13, CXCL14, CXCL5, CXCR2, CXCR4, CYFIP2, CYRIA, DACT1, DCN, DCT, DDAH1, DDIT4, DDO, DKK1, DLL1, DNAAF1, DNM3, DUSP1, DUSP2, EBF1, EBI3, ECRG4, EDN1, EEF1E1, EGLN3, EGR1, EGR3, ELL2, ENTPD1, EPHX4, EREG, ERO1A, EVA1A, F3, FABP4, FABP5, FAP, FBXO16, FCAR, FCGR2A, FCRLA, FLT1, FOS, FOSL2, FRMD4A, FSD1L, G0S2, GBA3, GBP5, GINS2, GLRB, GNLY, GP1BA, GPR85, GRAMD1A, GSR, HAS2, HCAR2, HECW2, HES1, HES6, HHEX, HIF1A, HILPDA, HIVEP2, HLA-DPA1, HLA-DPB1, HLA-DQA1, HLA-DRA, ICAM1, IDNK, IDO1, IDO2, IER3, IFI44, IFIT2, IFITM1, IGDCC4, IGF2, IGFBP4, IGFBP5, IL12B, IL15, IL1A, IL1R2, IL1RN, IL23A, IL33, IL36B, IL36G, IL6, INHBA, INSIG2, INTS7, ISG20, ITGA1, ITGB3, JADE1, JARID2, KCNMA1, KCTD11, KIAA0232, KL, KLHL4, KLHL42, KLK2, KREMEN1, KYNU, L1CAM, LAMP3, LGALS8, LIF, LNX1, LPAR6, LPCAT1, LRFN5, LTB4R, MALT1, MAMLD1, MANEAL, MAS1, MCEMP1, MCM9, MDM2, MERTK, MET, METRNL, MFSD6, MGAT4A, MGAT4C, MMP10, MMP19, MMP8, MOB3B, MOCOS, MS4A14, MS4A2, MX2, MYLK, MYO10, MYO1G, MYO3B, MYO6, N4BP3, NAMPT, NBPF4, NCAM1, NCF1, NCF2, NCOA7, NDRG1, NECTIN3, NES, NKG7, NMB, NOM1, NR4A1, NR4A2, NR4A3, NRP1, NT5DC2, NT5E, NUPR1, OR12D3, ORM1, ORM2, PADI2, PCDH17, PCDH18, PCDH20, PDE4A, PDE4B, PDE4D, PDSS1, PID1, PIEZO2, PIM2, PIMREG, PLAUR, PLOD2, PLPPR4, PNPT1, POLR1B, PPIF, PPM1K, PPP1R3B, PPP1R3C, PRDM1, PRMT6, PRR5L, PSMC2, PTGER4, PTGS2, RCAN1, REL, REPS2, RGS1, RIGI, RIPK2, RIPOR2, RLF, RND3, RSAD2, RSBN1, RUNX1T1, S100A16, SAMSN1, SAT1, SCG5, SCLY, SDS, SEMA6D, SERPINA1, SERPINB7, SERPINB9, SERPINE1, SERPINE2, SH2D2A, SH3BP5, SIK1, SLAIN1, SLAMF1, SLAMF9, SLC16A10, SLC17A7, SLC22A4, SLC25A37, SLC2A14, SLC2A5, SLC7A11, SLC7A8, SLCO2B1, SLFN5, SMOX, SNAI1, SNAP25, SNAPC1, SNX24, SNX9, SOCS3, SPAG4, SPATA13, SPRY1, ST3GAL2, ST6GALNAC2, STAB1, STAT4, STC1, STEAP1B, STK38L, STX11, SULF2, SYAP1, SYTL3, TAMALIN, TARP, TAX1BP1, TBX2, TBX3, TCP11L2, TDRD9, TESK2, TFF1, TFPI2, TGM2, TM6SF1, TMCC3, TMEM45A, TMEM47, TMEM50B, TMTC2, TNC, TNFRSF1B, TNFRSF9, TNFSF10, TNFSF11, TNFSF13B, TNFSF15, TNP1, TOB1, TPD52L1, TRAPPC13, TREM1, TRIM22, TRIM5, TRIM69, TRPC1, TTC29, TWIST1, UBTD2, USP28, UTP15, VEGFA, VRK2, VSIG4, WLS, WSB1, XIRP1, XK, ZBTB1, ZBTB25, ZCCHC2, ZFP36, ZMYM6, ZNF367, ZNF395, ZNF470

Column: 41467_2017_523_MOESM2_ESM.xls-table_1-Unnamed_10
Caption: To further evaluate the effect of the caspase-**1**  Supplementary Data 1
Genes (368): ABCA3, ABCB1, ABL2, ACKR3, ACP3, ACSL6, ADAMDEC1, ADGRE2, ADGRE3, ADGRE5, ADM, ADORA1, AGMAT, AGPAT4, AICDA, AIM2, AK1, ALDOC, ALPK2, ANKRD37, ANO3, ANXA5, AQP9, ARG2, ARHGEF3, ARMC8, ARRDC3, ARX, ASRGL1, ATP6V0D2, ATP8A1, ATP8B1, AVPI1, AZIN2, BAALC, BAMBI, BCAR3, BCCIP, BCL11A, BDNF, BEND5, BHLHE40, BIRC3, BMP6, C1QTNF7, CACNA1E, CACNA2D3, CACNB4, CADPS, CASP1, CASP5, CAV1, CCDC30, CCDC85A, CCDC9B, CCL19, CCL22, CCN2, CCNE2, CCNG2, CCR7, CD36, CD40, CD83, CDC25A, CELA1, CEP135, CFH, CFLAR, CHN1, CHST2, CISH, CLEC2B, CLEC2D, CLEC4E, CNKSR3, COL22A1, COL4A1, CPM, CPXM1, CREM, CSF2, CSRNP1, CTSB, CTTN, CXCL10, CXCL11, CXCL13, CXCL14, CXCL5, CXCR2, CXCR4, CYFIP2, CYRIA, DACT1, DCN, DDAH1, DDIT4, DDO, DKK1, DLL1, DNAAF1, DNM3, DUSP1, DUSP2, EBF1, EBI3, ECRG4, EDN1, EEF1E1, EGLN3, EGR1, EGR3, ELL2, ENTPD1, EPHX4, EREG, ERO1A, EVA1A, F3, FABP4, FAP, FCGR2A, FCRLA, FLT1, FOS, FOSL2, FRMD4A, FSD1L, G0S2, GBA3, GBP5, GINS2, GLRB, GNLY, GP1BA, GPR85, GRAMD1A, GSR, HAS2, HECW2, HES1, HES6, HHEX, HIF1A, HILPDA, HIVEP2, HLA-DQA1, ICAM1, IDNK, IDO1, IDO2, IFIT2, IFITM1, IGDCC4, IGFBP4, IGFBP5, IL12B, IL15, IL1A, IL1R2, IL1RN, IL23A, IL33, IL36B, IL36G, IL6, INHBA, INSIG2, INTS7, ISG20, ITGA1, ITGB3, JADE1, JARID2, KCNMA1, KCTD11, KIAA0232, KL, KLHL4, KLHL42, KREMEN1, KYNU, L1CAM, LAMP3, LGALS8, LIF, LNX1, LPAR6, LPCAT1, LRFN5, LTB4R, MALT1, MAMLD1, MAS1, MCEMP1, MCM9, MDM2, MERTK, MET, METRNL, MFSD6, MGAT4A, MGAT4C, MMP10, MMP19, MMP8, MOB3B, MOCOS, MS4A14, MX2, MYLK, MYO10, MYO1G, MYO3B, MYO6, N4BP3, NAMPT, NBPF4, NCF2, NCOA7, NDRG1, NECTIN3, NES, NKG7, NMB, NOM1, NR4A1, NR4A2, NR4A3, NRP1, NT5DC2, NT5E, NUPR1, ORM1, ORM2, PADI2, PCDH17, PCDH18, PDE4A, PDE4B, PDE4D, PID1, PIEZO2, PIM2, PIMREG, PLAUR, PLOD2, PLPPR4, PNPT1, POLR1B, PPIF, PPM1K, PPP1R3B, PPP1R3C, PRDM1, PRMT6, PRR5L, PSMC2, PTGER4, PTGS2, RCAN1, REL, REPS2, RIGI, RIPK2, RIPOR2, RLF, RND3, RSAD2, RSBN1, RUNX1T1, S100A16, SAMSN1, SAT1, SCG5, SDS, SEMA6D, SERPINA1, SERPINB7, SERPINB9, SERPINE1, SERPINE2, SH2D2A, SH3BP5, SIK1, SLAIN1, SLAMF1, SLAMF9, SLC16A10, SLC17A7, SLC22A4, SLC25A37, SLC2A5, SLC7A11, SLC7A8, SLCO2B1, SLFN5, SMOX, SNAI1, SNAP25, SNAPC1, SNX24, SNX9, SOCS3, SPAG4, SPATA13, SPRY1, ST3GAL2, ST6GALNAC2, STAB1, STAT4, STC1, STEAP1B, STK38L, SULF2, SYAP1, SYTL3, TAMALIN, TBX2, TBX3, TCP11L2, TDRD9, TESK2, TFF1, TFPI2, TGM2, TM6SF1, TMCC3, TMEM45A, TMEM47, TMTC2, TNC, TNFRSF1B, TNFRSF9, TNFSF10, TNFSF11, TNFSF13B, TNFSF15, TNP1, TOB1, TPD52L1, TRAPPC13, TREM1, TRIM22, TRIM5, TRIM69, TRPC1, TTC29, TWIST1, UBTD2, USP28, UTP15, VEGFA, VRK2, VSIG4, WLS, WSB1, XIRP1, XK, ZBTB1, ZBTB25, ZCCHC2, ZFP36, ZMYM6, ZNF367, ZNF395, ZNF470

Column: 41467_2017_523_MOESM4_ESM.xls-Sheet1-Unnamed_2
Caption: interactions and metabolic pathways were the 2 most highly represented pathways, with more than **3**  Supplementary Data 3
Genes (141): ABCB4, ABHD5, ACACA, ACAD8, ACADM, ACSL1, ACSL4, ACSL6, AGPAT4, AKR1A1, ALDH2, ALDOA, ALDOC, AMY1A, ANGPTL4, ANKRD1, APOC1, APOE, B4GALT1, B4GALT3, B4GALT6, CAV1, CCN2, CD36, CHD9, CHI3L2, CLN3, CNOT7, CPT1A, CREBBP, CTSA, DAGLB, DPM3, ENO1, ENO2, FABP4, FABP5, FADS1, FAR2, FDFT1, FGGY, FHL2, G0S2, GALNT3, GALNT4, GALNT7, GANAB, GBA1, GBE1, GBGT1, GDPD1, GDPD5, GK, GLIPR1, GPD1L, GPD2, GPI, GYG1, GYG2, GYS1, HAS3, HELZ2, HEXA, HK2, HMGCR, HPSE, IDH2, IGF2, IGFBP5, INSIG1, INSIG2, KIT, KL, LIPA, LPCAT1, LPIN1, LPIN2, LPL, LRP10, MAN2A2, MANBA, MAP7, MAPK14, ME1, MGAT4A, MGAT4C, NAGPA, NPL, NR1H3, NUP210, NUP58, NUP98, PCCA, PCK2, PDK1, PFKFB2, PFKFB4, PFKM, PGLS, PGM1, PGM2, PGM2L1, PHYH, PLA2G15, PPARD, PPARG, PPP1CA, PRKAB2, PRKACB, PRPS1, PTGS1, PYGB, PYGL, RANBP2, RGL1, RXRA, SC5D, SCARB1, SLC22A4, SLC25A11, SLC25A20, SLC27A4, SLC2A1, SLC2A5, SLC3A2, SMPD1, SMPD2, SRD5A3, ST3GAL5, ST8SIA5, STAR, STS, TBL1X, TBL1XR1, TFF1, TNF, TNFRSF21, TPI1, TPP1, UGCG, ZNF202
